Gene lists read by software from the paper's tables and supplementary files (Rummagene). Names were converted to human gene symbols, whatever the organism studied; row order is not kept.

Genes (5): TCEA1, SDCBP, CRYBG1, MMP11, TGM1
Column: fpls-08-00782.nxml--Tissues
Caption: Table **3**  Limonoids contents in different tissues∗LILIILIIIPIISIIST1ST2ST3ST4

Paper: PMC5427120
